Gene lists read by software from the paper's tables and supplementary files (Rummagene). Names were converted to human gene symbols, whatever the organism studied; row order is not kept.

Genes (6): PXYLP1, PAM, CISD1, TREM1, HSD17B6, PGBD4
Column: 12967_2022_Article_3477.nxml--Unnamed_0
Caption: The DNA methylation profiles of GSE27899 were acquired from GEO databases, which included **1**  The differential DNA methylation based on GSE27899NXF1CPT1ANFIBC1orf135LGALS1BCAR1OAS2C20orf75APOBEC3A

Genes (10): NELFCD, SULT1A3, GRAP, UHRF1, KRTAP13-2, NEFL, AIF1, TOMM20L, BBOX1, PDE9A
Column: 12967_2022_Article_3477.nxml--Gene
Caption: The DNA methylation profiles of GSE27899 were acquired from GEO databases, which included **1**  The differential DNA methylation based on GSE27899NXF1CPT1ANFIBC1orf135LGALS1BCAR1OAS2C20orf75APOBEC3A

Genes (7): BBLN, PCDH9, KRT23, SPINK2, ZBTB7B, MTMR2, PEMT
Column: 12967_2022_Article_3477.nxml--Unnamed_2
Caption: The DNA methylation profiles of GSE27899 were acquired from GEO databases, which included **1**  The differential DNA methylation based on GSE27899NXF1CPT1ANFIBC1orf135LGALS1BCAR1OAS2C20orf75APOBEC3A

Genes (7): EFNA2, GJA5, SPG7, RNASE2, PLPPR4, ELAVL2, GPR132
Column: 12967_2022_Article_3477.nxml--Unnamed_3
Caption: The DNA methylation profiles of GSE27899 were acquired from GEO databases, which included **1**  The differential DNA methylation based on GSE27899NXF1CPT1ANFIBC1orf135LGALS1BCAR1OAS2C20orf75APOBEC3A

Genes (9): OAS2, LGALS1, BCAR1, APOBEC3A, LRRN4, NXF1, NFIB, AUNIP, CPT1A
Column: 12967_2022_Article_3477.nxml--Unnamed_4
Caption: The DNA methylation profiles of GSE27899 were acquired from GEO databases, which included **1**  The differential DNA methylation based on GSE27899NXF1CPT1ANFIBC1orf135LGALS1BCAR1OAS2C20orf75APOBEC3A

Paper: PMC9235105
